Paper: PMC4527329
Gene lists read by software from the paper's tables and supplementary files (Rummagene). Names were converted to human gene symbols, whatever the organism studied; row order is not kept.

Column: v1.xml-Table_1-Gene
Genes (12): AQP5 METRN MT-ND5 STAC2 SLC22A17 PITX1 ARTN BMP6 ARSJ CRISP3 TEAD3 CLDN3
